Source: Rummagene, which extracts columns of genes from supplementary tables. Genes are given as human symbols even where the study used another organism, and not in the table's order.

Genes (129): ABI2 ADAM19 ADAR AHR AMBRA1 APBA3 APOBEC3G AQP4 ARHGAP30 ARHGEF16 ATAD2 ATP5F1A ATP6V1E2 B3GAT1 BMP7 BNIP3 CA14 CALM1 CCDC177 CCDC78 CCSAP CD226 CD27 CD84 CDK5 CENPI CISD1 CISD2 CLIC4 CLVS1 CNNM1 COL9A2 COQ6 CPM CST4 CTNND1 DDI2 DDX50 DMRTB1 DNAJA3 DNAJC6 DYNC1I1 EIF3A EPB41L3 F2RL1 FASLG FBN3 FBRS FSHB GATA3 GINS4 GMFB GPR75 HCLS1 IDS IFNL3 IL1R2 KAT7 KRT18 LAMTOR3 LCP2 LEP LMBRD2 MAGT1 MAL2 MALL MAP1LC3C MAP3K1 MECR MGST3 MMP1 MMP12 MTSS1 NANOS1 NAPSA NCK2 NLK NME3 NNMT NPY2R NR2F1 NUCB2 NUP58 OR2M2 OSBPL1A OTOG PDGFA PDP1 PER1 PIGA PITPNM1 PLA2G2D PPY PSMB8 PTCH1 PTH PTH1R PTPRF RAPSN RBM10 RBMS2 REPS2 RERE RIMKLA RPA1 RPE65 RPLP0 RPS4Y1 RRP15 SEMG2 SHD SLC22A7 SLC25A1 SLC25A10 SLC5A3 SPC25 SPTAN1 ST3GAL2 SUCO SYT7 TIMM8B TIRAP TMPO TOR1AIP1 TUBG1 XKRX ZIC2 ZNF696 ZZEF1
Column: EMS117977-supplement-Supplementary_Data2.xlsx-6235_preselected_GeneSets-Unnamed_512
Caption: run the final BubbleMap analysis, we used a total of 24 selected gene sets (**Supplementary Data 2**)

Genes (127): ACAT1 ADRB2 AGAP3 AGR2 ANKRA2 ANXA2 ATCAY ATP4A BCAP31 BSPH1 C19orf33 C2 C22orf23 CAB39 CASP5 CCDC170 CCR5 CD180 CD82 CD9 CDC45 CEBPB CENPA CFTR CHAF1A COL18A1 COX8C CST5 CTNND1 CTR9 CXCL6 DAP3 DDX1 DLG1 DLG3 DNM1L DNM2 DOC2B DUSP8 EDC3 EFNB2 EHBP1L1 FGF1 FMO2 FURIN GLS2 GNL2 GPAM GPR21 H1-0 HFE HNRNPH2 HNRNPUL1 IFNA13 IKZF2 IL1RN IPCEF1 KAZALD1 KCNA10 KCNK10 KIT KMT2E LEF1 LRRC75A LSP1 MAD1L1 MAP2K2 MAS1L MEF2C MET MOSPD3 MTM1 MTNR1B NAIF1 NAIP NANOS1 NDUFAF4 NDUFS3 NEFM NFS1 NMI NXNL1 OR2T33 P2RX7 PCDHAC2 PCYOX1 PGAP2 PHF19 PIK3R4 PKP2 PLA2G4D PLEKHA3 PPP3CA PRKDC PROSER3 PSENEN PSORS1C1 PXDNL RBMS1 RNF41 RPL3 RUSC2 SCRN1 SDHAF2 SERPINF1 SI SLC25A52 SLC36A4 SPAG7 SPX STXBP2 SULF1 TAGLN2 TCF20 TFAP2D TGM1 TMEM38A TMEM81 TNFRSF1A TPT1 TRIB1 TRIM63 TSPAN12 TYRO3 UBE2B UNC45B VPS13A
Column: EMS117977-supplement-Supplementary_Data2.xlsx-6235_preselected_GeneSets-Unnamed_513
Caption: run the final BubbleMap analysis, we used a total of 24 selected gene sets (**Supplementary Data 2**)

Genes (128): ADAMTS4 ALDH16A1 ANPEP AOC3 APLP2 ARFGAP3 ATOH7 ATP6V1F BIN2 BIRC2 CABS1 CAMK2D CCL21 CELF5 CEP112 CFHR5 CHST1 CKB CLIP3 CNGA4 CNR2 COA7 COQ3 CREG1 CST6 CSTB CTDSPL DBP DLG4 DLGAP4 ECI1 EPHB2 FGA FGF10 GIT1 GP1BA GPR22 GRB10 GSC HEBP1 HMGN3 IFNA1 IFNA14 IGSF1 IKZF3 IL22RA2 IMPACT INS IRAG1 ITM2B KCNAB2 KCNMA1 KCTD3 KDF1 KRT10 LAMC1 LAS1L LBX1 LIF LSM12 LTA MICAL3 MIP MRPL28 MRPL40 MRPS28 MYO6 NAP1L5 NCKAP1 NDUFB7 NDUFB8 NKX2-1 NRXN3 NUSAP1 NXPE2 OR2M7 OR6K2 OXT PCDHAC1 PCDHGC3 PEX7 PHC3 PHF1 PHOSPHO1 PLSCR1 PRDX4 PSG7 PSMD14 PTPN22 QSER1 RAB11FIP1 RAB33A RABEPK RACGAP1 RAP2B REPIN1 RETREG2 RTN3 SEPHS2 SFXN1 SGCA SIRT6 SKP1 SLC25A11 SNRNP200 SP1 SP5 STAC STARD9 STING1 SYK SYT7 TAT TFAP2E TG TH TIRAP TMIGD2 TMLHE TMPRSS3 TRPC6 TTBK2 UBA1 UBE2I VMP1 XCL1 ZBTB18 ZC3H12A
Column: EMS117977-supplement-Supplementary_Data2.xlsx-6235_preselected_GeneSets-Unnamed_514
Caption: run the final BubbleMap analysis, we used a total of 24 selected gene sets (**Supplementary Data 2**)

Genes (130): ACAP1 ACYP1 ADAM2 AIFM1 AKAP1 ALOX15 ATG4B BEST3 C1QTNF1 C1R C7 CACNA1D CADM1 CALD1 CASP3 CCDC93 CCDC97 CDK12 CDON CHMP1B CIDEA CLTC CNOT12 COL1A2 COPZ2 COQ8A COX7C CSNK1A1L CST7 CYLD CYP17A1 CYP2E1 DEFA1B DES DLL4 DNAJC15 DUSP1 EGR3 EHD1 EHF ENO1 EREG EXOC8 FGF11 FGF21 FLI1 FOLR1 FOS GAS6 GLIPR1 GPR21 GRPR GTF2B HOXA3 HPCAL4 IBSP IFNB1 IL27 JAK2 KLHL35 KLRF1 KMT2C LIAT1 LSM3 LTA4H MAPK8IP3 MECOM MKRN3 MUSK NFAT5 NFE2L2 NLRC5 NPR1 NPTX1 NTN1 NXPE4 OR2G6 PDGFRB PHETA1 PIK3CG PLCD3 PPP1R9A PRKACA PRKAR1A PRKD1 PRPF38B PSMB9 PSMD12 PSMD7 PSPH PTCD2 PTGR3 PUS1 RFT1 RGS7 RIC3 RIMBP2 RPL4 SCAMP2 SELENOP SFRP2 SH2D1B SH3D19 SH3GL3 SINHCAF SLC23A3 SLC24A4 SLC25A19 SORD STOML1 STRAP SUMO1 SYNE4 SYTL2 TBCC TENM4 TENT5A TIRAP TLR1 TMEM107 TMEM40 TPM4 TRIM21 TSC1 UBE2K ULK1 UQCR10 ZFYVE26 ZNF207 ZNF74
Column: EMS117977-supplement-Supplementary_Data2.xlsx-6235_preselected_GeneSets-Unnamed_515
Caption: run the final BubbleMap analysis, we used a total of 24 selected gene sets (**Supplementary Data 2**)

Genes (126): ABCB7 ABCC4 ACAN ADGRF1 AIFM1 ANP32E ANXA3 AP1B1 AP1S1 ARLN ART5 ASPH AXIN2 B3GALT1 BTK C1orf210 CALCA CANX CAVIN3 CCL3 CCL5 CD276 CDC73 CDH12 CMKLR1 CNTNAP4 COL2A1 COL4A1 COX8C CST2 CST8 CYB561 DDR2 DPF3 EHHADH EIF2S1 EIF4G2 ENPP1 EVI5L EYA2 FAM219A FGF12 FGF18 FKBP9 FOXC2 FRMD5 GAS6 GGNBP2 GLO1 GP6 GPR183 GREM1 GRHL2 GRIA3 HABP4 HARS1 HCFC1R1 HERPUD1 HERPUD2 HIF1A IL12B IL1R2 IL31RA KDM4E LARP4B LIPG LMAN2 LNPK LSM11 LSM3 LTB4R LTF MACO1 MADD MAP7 MED22 MRPL49 MYL2 NCKAP1 NIPA1 NOD2 NODAL NRN1L OASL OPN3 OR2A25 OTOP2 PAMR1 PBXIP1 PDHB PDK2 POC1B POLRMT PPBP PPP3R1 PRKACB PTPN18 RAB11FIP2 RAB3A RABGEF1 RANGAP1 RASGRP1 RFWD3 RNF4 RPL6 RPS4Y2 SIRAL1 SKA2 SLC6A3 SOX12 SPARC TBX19 TGFBR3 TGM3 TIMM8A TMC8 TNFRSF19 TRIB2 UBD UBR4 USPL1 VAMP5 WDR7 XCL1 XCL2 ZEB2
Column: EMS117977-supplement-Supplementary_Data2.xlsx-6235_preselected_GeneSets-Unnamed_516
Caption: run the final BubbleMap analysis, we used a total of 24 selected gene sets (**Supplementary Data 2**)

Genes (125): ABTB1 ACKR3 ACTB AGL AGPAT4 ALKBH1 APOLD1 ATL3 BCAP31 BHLHA9 C11orf87 CA12 CACUL1 CAPG CAPN1 CASP1 CBFA2T2 CCP110 CCT5 CDC25C CDH23 CDK13 CENPH CHMP3 CHST2 CLVS1 CPN1 CST9 CTBP2 DGKG DNM2 DOT1L EGFLAM ERCC6 FAM170B FBXW5 FCGBP FERMT2 FGF13 FLII FOXC1 GFI1 GGCT GNAL GPD1 GRIN2A GRM1 HSF2 HSH2D IFITM10 IFT74 IGFBP3 IGSF3 IL4I1 KAT7 KCNJ2 KLF12 KLK8 KRT19 LIN54 LY96 MAP1LC3B MAP7 MARCHF5 MCM3 MEF2C MOAP1 MPV17 MRPS18B MYLK NDUFA9 NIPAL3 NLGN1 NR1H4 NRG1 NUBP1 OR1L6 PANK2 PCBP1 PCOLCE PDGFD PHYKPL PKM PKN1 PLAGL1 PPP4R2 PRIMA1 PSD PXDN PXYLP1 RAB7B RHOD RNF126 RPS6 RSL1D1 RTL10 S100A10 SEMA7A SERPINA1 SERPINA10 SERPINB9 SLAMF1 SLC22A7 SLC25A11 SLC25A3 SLC25A32 SLC43A3 SLIT2 SOX17 SPRED1 SRPX SYNE3 TAT TEK TLR3 TMEM164 TMEM165 TNFRSF11A TXNRD1 UBR7 UCHL3 URI1 WASF2 WNT5A ZC3H12A
Column: EMS117977-supplement-Supplementary_Data2.xlsx-6235_preselected_GeneSets-Unnamed_517
Caption: run the final BubbleMap analysis, we used a total of 24 selected gene sets (**Supplementary Data 2**)

Genes (127): ACADVL ADGRG1 AKR1C1 ANGPTL2 ARRB1 ATG16L1 ATOX1 BCCIP BLOC1S1 CALM2 CD2BP2 CDSN CHRNE CLIP3 CNN1 CNOT8 CSF2RB CST9L CTSD DBNDD2 DDX3X DHRS13 DLK1 DNAI1 DSCC1 EPHA4 EPHA7 EPS8L2 ERFE EYA4 F11R FAM171A1 FGF14 FH FOXG1 GNAI1 GNAQ GNL1 GPR143 GREM2 GSKIP HACD1 HEPHL1 IFNGR2 IL6 ILF3 IP6K3 JAK2 KAT2A KCNN4 KLHL23 KRT31 LRP1B LYPD1 MAP3K14 MARK3 MCHR1 MED1 MRPL18 MRPL48 MRPS23 MSN MYO1E NDUFB3 NDUFB7 NLRP1 NQO1 NT5DC2 NUDT6 OBSCN OR5C1 P4HA1 PCBP2 PCDH12 PFN2 PIK3R4 PLA2G6 PLAAT1 PLSCR1 PPP1R13B PRDX5 PSMC6 PTPN3 RAB11B RILPL2 RIPOR2 RPS4X RPS6KB1 RRP8 RUNX1T1 SCFD1 SERP1 SERTAD4 SEZ6L SIRT4 SLC11A1 SLC16A1 SLC1A4 SNX4 SPHK1 SPPL2A SREBF1 STARD9 STEAP2 STX1A STXBP5 SURF2 TAF9 TAS2R16 TMEM243 TMEM263 TMPO TMTC2 TRIB1 TRIM39 TRPV4 UBE2F UBE2M UNC5CL USO1 XPR1 XXYLT1 ZBTB14 ZFAND3 ZNF275 ZNF703 ZSCAN32
Column: EMS117977-supplement-Supplementary_Data2.xlsx-6235_preselected_GeneSets-Unnamed_518
Caption: run the final BubbleMap analysis, we used a total of 24 selected gene sets (**Supplementary Data 2**)

Genes (125): ABHD12 ABI3BP ACP6 ACSS1 ACVR2A ADGRG2 AGER ALDH1A2 ALOX15 ANK1 ANKRD33B AP4S1 ARHGAP20 ASB7 ASPNAT ATP5ME BCAT1 BICD1 BLZF1 C17orf58 C21orf91 CACNA1A CADM2 CALCRL CAMK2D CCDC146 CCR7 CD3E CD40 CD74 CORO2A CP CROT CRY2 CRYAB CSTA CXXC1 CYP1A1 DDX19B DDX42 DLX5 DMP1 DNAH5 DTNB FBXO48 FCGR1A FFAR4 FGF16 FGF23 FITM2 FLNA FOXO3 GMIP GUCY1A1 HAND1 HRAS IFI30 IL31RA IL6ST ISG15 ITGB6 KCNA5 KLF6 KLHL10 KTN1 MAD2L1 MAPT MRC1 NAA35 NDUFA7 NID1 NME3 NOA1 NR1D2 NR1H4 NSMF OCIAD2 OR1K1 OVOL1 PAPOLG PDIA6 PELO PIK3R1 PLD1 POU4F2 PPIA PSMD7 RAB34 RB1CC1 REP15 RHOV RPA1 RPL15 RRP1 SCAMP5 SCG2 SDK1 SDR39U1 SLC25A32 SLC27A2 SLC39A9 SNX29 SP2 SPOCK2 SYTL1 TERB2 TIAM2 TICRR TIMM8B TIMP2 TLX1 TMEM234 TMEM59 TMEM86A TNFRSF12A TRIM37 TRPM4 TWIST1 TXNRD1 UBA2 UBE2I WDR81 XCL1 YWHAG ZMYM6
Column: EMS117977-supplement-Supplementary_Data2.xlsx-6235_preselected_GeneSets-Unnamed_519
Caption: run the final BubbleMap analysis, we used a total of 24 selected gene sets (**Supplementary Data 2**)

Genes (121): ABCE1 ACADSB ADAMTS5 AHNAK AIMP1 ALDH2 AMBRA1 ARHGAP4 ARK2N ATP11A ATP5PD AURKA BAX BCL6 BMX CACNA2D1 CADM1 CCL3L3 CCN1 CFAP70 CHRNB4 CLEC4M COG6 COPG1 COXFA4L3 CPA4 CRHR1 CSTB CXCL6 CYB5B CYP2E1 DAPK1 DBR1 DDX42 DROSHA E2F1 EARS2 EBAG9 EXOC3L4 EYA1 FAXC FGF17 FZD4 GARIN1A GCSH GPR65 HES1 HLA-DMA HMMR HSPA1B ICAM2 ILDR1 ILK ISY1 KANK1 KCNG3 KCNH2 KCNQ2 KCTD16 KIFC2 KLF14 KLF9 KRT84 L3MBTL2 LIMK2 LINGO3 LTB4R2 MAPK13 MATN2 MEPCE MFSD12 MINK1 MRPS18B NDUFB10 NKX2-3 NR1D1 OTOP3 PAK2 PHF6 PKP3 PLA2G4F PLOD1 PMAIP1 POLR1C POU3F4 PPP1CC PRDX2 PSMC3IP PTGS2 RAB23 RAB6B RASL12 RHO RHOB RRAGB RSL1D1 RTKN2 SERPINB7 SGCZ SLC25A19 SLC39A7 SLC7A6 SMIM14 SOBP SSBP3 STAT6 STK39 SYTL4 TBCC TCAP TMEM115 TMEM255A TNF TNFSF13 TNS2 TP53 TRIB1 TSR3 UBAP2L USP18 ZFAND6
Column: EMS117977-supplement-Supplementary_Data2.xlsx-6235_preselected_GeneSets-Unnamed_520
Caption: run the final BubbleMap analysis, we used a total of 24 selected gene sets (**Supplementary Data 2**)

Genes (123): ACTG1 ADH7 AHCY AQP9 ARHGEF26 ATP1A4 ATP1B1 BDH1 BEND4 CA10 CAV3 CCDC138 CCL20 CD14 CD180 CDK2AP1 CDKN1C CENPF COL1A2 COX6A2 CREBBP CRIPTO CSTL1 CXCR4 DDX5 DISC1 DMAC2L DNAJC5 EEF2K EHD3 EIF3F EIF4B EPB41 EPHX2 ESR1 ESR2 EYA2 FGF18 GEMIN4 GLDN GNA11 GNLY GOT2 GPM6A HCN4 HEATR1 HEXIM2 HS6ST2 IL4 INSM1 ITGA1 KAT8 KCTD1 KDELR2 KDM2A LNPK LY6D MAPK1 MARCHF3 MCU MEOX2 MILR1 MLX MRPL27 MSC MYOT NEBL NFIA NFKBIL1 NPTX1 ODAD2 OR2A5 OR8B8 PEX7 PLEKHG4 POMK PPP1R15B PRKCSH PSMD12 PTGER3 PTPRC PXDN RABAC1 RABGAP1 RAPGEF2 RASGRF2 RBM4 RFESD RHOQ RPA2 RPS12 RUVBL1 S100P SART1 SERTAD1 SETDB2 SHC1 SLC38A3 SNX33 SOCS1 SORL1 SPCS2 SPINK13 STING1 STOML2 STX10 STX1A STXBP2 SYT14 TICAM2 TLR7 TLX3 TRIM21 TRMT112 TRPV1 UBN1 UBXN6 UQCRQ USP6 VGLL3 ZC3HC1 ZMYND15 ZNF91
Column: EMS117977-supplement-Supplementary_Data2.xlsx-6235_preselected_GeneSets-Unnamed_521
Caption: run the final BubbleMap analysis, we used a total of 24 selected gene sets (**Supplementary Data 2**)

Genes (126): AASDHPPT ABR ADCYAP1 ADGRV1 ADRB2 AHI1 AIRE AKR1B1 ANAPC13 ANGPT2 ARPC1B ASNS ATP2C2 ATXN3 BAD BCL11B BLOC1S6 CALHM1 CCL4 CHMP1B CHRNA9 CLIC2 COA7 CRIPTO CTIF CTSA CTSW CXCL6 CYP1A1 DENND1B DNAJB2 DNMT1 EIF2B5 EML4 EPB42 FABP5 FAM107A FAM170A FGF19 FGFR1 FYB1 GABARAP GEN1 GPC4 GPS1 H3C10 HDAC6 HEYL HHEX HIPK1 HR HSP90AB1 IFNK IFNL1 IL32 ITGA2 ITGA2B ITGA3 ITGB4 KIF21A LBP LEP LHB LHX2 LRIG1 LTA LYN LYRM4 MALT1 MAVS MEGF6 MFN1 MFSD1 MORC3 MRPS5 MYC NDUFB8 NDUFS6 NEO1 NKX2-1 NME1 NPAS2 NR2E3 NSMCE3 OMP PABPC1 PADI2 PBK PCBP4 PDCD4 PEX11B PFKM PLA2G12A PPP1R21 PRRX1 PSMC3IP PSMC5 PTHLH PYROXD1 RALGDS RBFOX1 RDH13 RHOF RIPPLY3 SCN1B SHANK2 SHISAL2B SLC51B SLC9B2 SNTG1 SPAG5 SPTAN1 SRD5A1 TAS2R41 TIAM1 TM9SF1 TNPO2 TRIM22 TRPS1 TUSC2 UGT2B15 ULBP1 VTI1B WDR35 XIRP1 ZNF239
Column: EMS117977-supplement-Supplementary_Data2.xlsx-6235_preselected_GeneSets-Unnamed_522
Caption: run the final BubbleMap analysis, we used a total of 24 selected gene sets (**Supplementary Data 2**)

Genes (121): AAR2 ACTR1A ACVRL1 AKIRIN2 ALKBH5 ASH1L ATF7IP2 ATG12 ATP2B1 AVPR1B BCL11A BMP7 BRINP3 BTN3A3 CACNA1F CAPN2 CCKAR CCNE2 CCS CEBPG CHCHD7 CHUK CLDN25 CLN3 COA3 COQ4 CORO2B COX20 COX7A2L CREBBP CTSB DDX10 DEF8 DES EFEMP1 EGR1 ELANE ENTPD4 ETV5 FGF2 FGFR4 FIGN FKBP1B FLAD1 FLT3LG FNIP1 FUCA2 GEMIN6 GGTLC1 GPD2 GPX8 GYG1 HEG1 HLA-DQB1 HLA-G HOMER1 HTRA2 IDO2 INSM1 ITGA5 JAK2 KLHL17 KLHL22 KRAS LAMP3 LHCGR LRRK2 MAN1A1 MAN1A2 MAP1B MAP2K5 MAP3K6 MCM4 MINK1 MMAA MNDA MRPL41 MTM1 NAGS NAP1L3 NEUROG1 NR3C2 NRIP1 OPHN1 OR5H15 PCIF1 PF4 PLCE1 PPARGC1A PRDX5 PSMA4 PTGS1 PTTG1 RAP2B RASGRP3 RASL11A RBM33 RFC4 RMDN3 SFN SH3BP4 SIGLEC15 SLC22A15 SNX21 TAB1 TLR8 TMPRSS2 TNFRSF9 TNIP1 TP53I13 TPCN2 TSPAN14 TSPAN32 TXNDC12 UNC93B1 USP18 USP49 VPS16 VPS41 WNT3A ZAP70
Column: EMS117977-supplement-Supplementary_Data2.xlsx-6235_preselected_GeneSets-Unnamed_523
Caption: run the final BubbleMap analysis, we used a total of 24 selected gene sets (**Supplementary Data 2**)

Genes (121): ACADL ADNP2 ALG8 ARAP2 ARFGEF1 ARNT2 ARPC1A ARPP21 ATG12 ATP6V0A4 AVPR2 BCAS4 BCCIP BCL10 BLVRB BRIX1 BTBD3 CAMK2A CAMKK1 CAMKV CCL5 CD1A CD6 CENPE CGREF1 CHMP4B CHN1 CHST1 CLN6 CR1 CTCFL CTNNA1 CTSC CYP26B1 DACH1 DMTN DOCK9 EFNB3 EFTUD2 EIF4A1 EIF4B EMID1 ERBB3 FCN1 FGF20 GLRX GNAI1 GPER1 GPT GPX4 H4C9 HCFC2 HLA-DRA HMGA2 HNRNPM IDH1 IL23A ITGA8 ITGB5 KDM5C KRT15 KSR1 LAG3 LGMN LILRB1 LYL1 MLF1 MRPL2 MRPL22 MRPL28 MRPS23 MS4A8 MXD4 MYL6 NEFM NOS1 NR2F6 NUP153 OPA3 OR2A7 OSBP2 OSTC PAK1 PCDH8 PCYOX1 PEX16 PHLDB2 PPL PSMD10 PSMD6 PVR RAB3D RBM27 RBP4 REEP3 RHOJ RIPK2 RPE65 SAXO6 SECISBP2L SH3BGRL SHH SHISA5 SIRT1 SLC25A5 SLC39A4 SYTL2 TCEAL1 TFRC TIAL1 TIMM10 TIMM8A TMED3 TMF1 TRIM22 TSLIG2 VMO1 VPS26C YJU2 YY1 ZNF644
Column: EMS117977-supplement-Supplementary_Data2.xlsx-6235_preselected_GeneSets-Unnamed_524
Caption: run the final BubbleMap analysis, we used a total of 24 selected gene sets (**Supplementary Data 2**)

Genes (122): ABCD1 ADGRE3 ADO AGXT2 ALDH2 APP ARHGEF9 ASB5 ATP1A1 ATP2A1 ATP6V0C AXL B4GALNT2 BABAM2 BCL6 CBL CCDC97 CDIN1 CDK5 CLDN3 CLEC4A CTSD DEFA5 DENND1B DMAC2L DPY30 DTNB DUSP3 EAF1 EIF3J EIF5AL1 EPB41L5 ERLEC1 ETV4 EXT1 FAIM FBXW11 FDPS FGF21 FKBP4 FUT8 G3BP1 GDF9 GLCE GLOD4 GNA15 GPC5 GPX7 HAND2 HCAR1 HLA-E HMGA1 HS2ST1 IGSF10 IGSF3 IP6K1 ITGAE KCNB1 KCNJ4 KCTD8 KIF13B KLK3 LALBA LGALS8 METAP1D METTL18 MYOC NAPA NECAP1 NODAL OGDH OR13F1 OR51T1 P2RX1 P2RY13 P3H4 PARP12 PBX3 PCTP POLR2L POLR3D POU4F3 PPP3CA PPT2 PRNP PSMD2 PVR QPRT R3HDM1 RAB10 RAC1 RELN RMND5B RNF44 RPP40 RPS3A RPS6 SECISBP2 SERPINE1 SIX1 SLC27A5 SLC9A1 SOD3 SPEN SPG21 SPTSSA SRPK2 SRPX2 ST3GAL6 TBC1D23 TBL1X TCIRG1 THOP1 TMEM64 TNFAIP3 TPR TRIM28 TYROBP UTRN YIF1A ZFYVE16 ZNF281
Column: EMS117977-supplement-Supplementary_Data2.xlsx-6235_preselected_GeneSets-Unnamed_525
Caption: run the final BubbleMap analysis, we used a total of 24 selected gene sets (**Supplementary Data 2**)

Genes (123): ACTRT1 ADAP2 ADRB2 AKAP5 ARAF ARAP2 ARHGAP12 ARHGEF2 ATP5F1E ATP5PO ATP6V1D BAIAP2 BARD1 BAX BCL9L BEND4 CAST CCDC167 CCL3 CD151 CD248 CDC16 CLNS1A CNTN2 CPNE4 CTSE CX3CR1 CYP7A1 DCBLD2 DRD4 ECH1 EHD3 EMP3 ETV3 FGF22 FOXI2 GCLC GOLGA6B GPD1 GPNMB GPR85 GPX1 GUCY1A1 HLA-B HMGB4 IFIT3 IFT172 INHBB INPP5D ITGAM ITIH4 JADE1 KATNB1 KCNA5 KIAA0825 KIF26B LALBA LAX1 LDHA LIMD2 LITAF MARCKS MBD5 MED28 MICOS13 MIER2 MIF MLLT3 MPO MPPED2 MRPL4 MRPL53 MRPS34 NATD1 NCOA1 NETO2 NEUROG1 NEXMIF OLFML2A OR4D5 OR51A4 OSBPL7 P2RX7 P2RY14 PAFAH1B1 PDIA5 PEG3 PHC1 PIK3CD PLEKHA1 PLPP3 PNRC1 PPP2R3C PRB4 PTPN2 PYCR1 RFESD RPL21 RPS10 SAFB SCAMP5 SHFL SOCS5 SPARC SPATA17 SRC STXBP3 SYMPK TIPIN TMEM109 TMEM158 TNXB TTC27 TUBB2B UBE2K UCP1 VPS26A ZBTB1 ZBTB11 ZC3HAV1 ZCCHC17 ZNF354A ZNF675
Column: EMS117977-supplement-Supplementary_Data2.xlsx-6235_preselected_GeneSets-Unnamed_526
Caption: run the final BubbleMap analysis, we used a total of 24 selected gene sets (**Supplementary Data 2**)

Genes (123): ABI1 ADCYAP1 ADIPOQ AEBP1 ANGPT1 ARL4A ARL4D ARRB2 ASB4 ATP5MC1 ATP6V1G1 C14orf119 C19orf12 C1R CACNB3 CASP4 CD55 CD59 CD8A CDK2 CEACAM6 CENPE CERS1 CHCHD5 CLEC16A CMA1 CNIH3 COPS7B CPT1A CTSF CYP2A13 DCUN1D3 DEFB4A DSCAM DTX4 EDEM1 EIF4ENIF1 ERH EXOSC8 FASTKD2 FGF23 FOXA1 GABRG2 GTF2A2 HEG1 HJV HMGN3 HRAS IFITM5 IFNLR1 ISLR2 ITGAX JOSD1 KCNAB2 KCNK9 KIF22 KL KRT33A LAT2 LRP2 LSM10 LY6G5B MAMDC2 MAPK3 MRPL24 MSH2 MUSTN1 NHERF2 NOTCH1 NOX3 NUP214 NUP42 OR51A2 ORAI1 P2RY13 PACSIN1 PAK5 PAWR PCSK1N PDE12 PIK3CD PLN POLR2A PPP1R12A PRKD2 PTPRC RCCD1 RETREG1 RPL24 RPL3L RYR3 S100A1 SCARA3 SCD5 SLAMF6 SLC25A4 SLC35D1 SLITRK6 SMARCAD1 SNX19 SPAST STK10 SYNGR3 TAMM41 TAS2R40 TCF7 TMEM225 TMF1 TNFRSF19 TNIP1 TOMM20 TOMM34 TRPC4AP TRPV1 TTI2 UBE4B UCKL1 VEGFA WNT7A ZBTB35 ZC3HAV1 ZDHHC3 ZNF236
Column: EMS117977-supplement-Supplementary_Data2.xlsx-6235_preselected_GeneSets-Unnamed_527
Caption: run the final BubbleMap analysis, we used a total of 24 selected gene sets (**Supplementary Data 2**)

Genes (122): ADRB3 AFF4 AGTR1 ARHGAP1 ARHGEF2 ARL2BP ARMH3 ARNT2 BAG3 BAIAP2L2 BCAS1 CACNA2D3 CALB1 CASQ2 CD163L1 CD209 CD44 CDS2 CELSR1 CNN3 CTSG CTXN1 CYP1A2 DCN DCTN5 DEFB123 DHODH DMGDH DNAJA4 DOCK5 DOT1L EDN1 ERC1 ERP29 ETS2 EXOSC9 FGF3 FOS FZD5 GPR119 GPR153 GPX4 GRIA1 GSTO2 HEPACAM HMGCS1 HSP90AB1 IFNA8 IKBKE INSR ISG15 ITLN1 KGD4 KLC1 KLHL6 KPNA5 KRIT1 LAMP1 LEF1 LGALS1 MAPK3 MAST4 MED7 MEPCE MRPL11 MRPL24 MTCH2 NAA15 NDST2 NDUFB5 NTS OAS2 OR2T2 ORMDL3 PADI1 PDGFA PELP1 PIK3C2G PLPP3 POU2F1 PPARA PPM1M PRCP PRKCZ PRMT1 PSMA7 RAB5B RAD17 RAF1 RELA RET RGS3 RNPS1 RPL37A SCAMP5 SCG2 SEMA4D SH3BP1 SH3GL1 SLC25A44 SLC30A8 SLC44A2 SLITRK5 SMCO4 SPEM1 SPTBN2 SRGN SRSF9 SSR1 STXBP1 TMED10 TNFAIP1 TPBG TRAF1 TRIM27 TRIM36 UBE2A UBIAD1 USE1 VAT1 ZEB1 ZNF408
Column: EMS117977-supplement-Supplementary_Data2.xlsx-6235_preselected_GeneSets-Unnamed_528
Caption: run the final BubbleMap analysis, we used a total of 24 selected gene sets (**Supplementary Data 2**)

Genes (121): ACSF3 ADGRG6 AKT1 ANKRD34C ARL4A ASB4 ASPN ATP6V1D BIVM BLID BLOC1S1 C8B CCL17 CDK16 CEBPB CEP70 CHRD CLP1 CNN2 CRHBP CST8 CTSH CUEDC1 DCDC1 DCTN3 DIMT1 DOCK10 DTX2 ELAPOR1 ELL2 EVL EXO5 F13A1 F3 FAM174A FBXO5 FGF4 FXYD1 GAS2L3 GFI1 GNB1 GSR GZMM H4C6 INPP5B ITGA2 ITPR1 JAG1 KCNA2 KCNJ15 KCNK12 KCNQ2 KLHL18 KRTCAP2 LARP4 LCE5A LDHD LGALS7B LILRB3 LPAR1 LRRC7 LTA MAGED1 MAP2K1 MARK2 MCUB MR1 MT1E MYC NAA15 NCAPG2 NFIX NFKBIA NME8 NSG2 OPN1MW2 OR2T5 OR5A1 OVOL1 P2RX7 PADI2 PARG PCDHB2 PIK3R1 PIP5K1B PKD1L2 PLEKHA4 PLK2 POLR3A PPA2 PPARGC1A PPM1L PRNP PRTN3 PTGS1 PTN PURA RAB1A RC3H1 RENBP ROPN1B RPL26 RRAGD RRBP1 SEC24C SF3B4 SH3GL1 SIRT1 SLC26A8 SUCLG1 TMEM167A TNFRSF14 TNFRSF21 TNNI3 TPCN2 TPD52L1 TRIP13 TSPO USP49 WNT6 ZP4
Column: EMS117977-supplement-Supplementary_Data2.xlsx-6235_preselected_GeneSets-Unnamed_529
Caption: run the final BubbleMap analysis, we used a total of 24 selected gene sets (**Supplementary Data 2**)

Genes (119): ABI1 ACAP1 ADAM17 ADAR AKAP3 ALX4 AMFR ANKS1B APEH ARHGEF6 ATP6V1A BBS2 BCAS2 BLK BMX BPI C2 C3AR1 CALCOCO1 CDPF1 CHTOP CNTN2 CPLANE2 CPNE9 CRIPT CRKL CSDE1 CTSK CXCL13 CYP2D7 DENND6B DISC1 DRD2 DSP EEF2K EHD1 EIF3F EIF3L FAM124B FBXO36 FFAR3 FGF5 FILIP1 FRZB FSCN1 GGCT GIP GJA1 GPR107 GRHL2 GRK2 GSTK1 H2AC13 HIPK2 IFI30 IFNA8 ISOC1 ITGAL JAK2 KCNB1 KCNH4 LAYN LRRIQ3 LYPD3 MAP2K3 MAPK9 MCM3 MPL MRPL12 MUSK NBN NDUFS1 NDUFS3 NDUFS7 NGF NLGN3 NMNAT2 NR2F2 NRGN OMG OR5K2 PADI4 PLSCR3 POU2F1 PPP1R14A PSG1 PSMG2 PTPN22 PTPN5 PTPRA PTS QSOX1 RAB7A RABGAP1 RELA RPL19 SLC18A1 SLC25A15 SLC25A19 SLC39A8 SNX6 SPINT1 SPRR1A ST8SIA1 STX3 TAGLN3 TBXAS1 TGFB2 TGM2 THADA TIMMDC1 TTC16 UBXN4 VEZT VPS33A WDR81 ZFP36L1 ZNF706 ZNF771
Column: EMS117977-supplement-Supplementary_Data2.xlsx-6235_preselected_GeneSets-Unnamed_530
Caption: run the final BubbleMap analysis, we used a total of 24 selected gene sets (**Supplementary Data 2**)

Genes (123): ABCB6 ADAR AGPS AKAP4 AP2M1 BLVRA BRINP3 C6orf89 CAPN1 CASK CCDC71L CCDC78 CCL13 CCM2 CDK20 CENATAC CHRNE CLCA1 CLIC6 COL8A2 CORO1A COX16 COX6B1 CRYAB CTCF CTSL CXCL12 DBT DHPS DOT1L EBF1 EIF4EBP1 ERN1 F3 FADS2 FBXW11 FETUB FGF6 FIS1 FPGT G3BP1 GFAP GJB6 GNLY GPS2 GRHL3 GTF2F2 H2BC14 HGF HLA-B HMGCR IGF2BP1 IGFBP4 ING2 IRAK1 ITGA5 JUNB KCND3 KCNN2 KIRREL2 KIT L2HGDH LAT LIMK2 LSG1 LY6D MAD2L1 MALSU1 MAP1A MAP3K3 MKNK1 MMRN2 MPDZ MYLK NEU1 NRP1 NTAN1 NTRK1 OR2A42 OR2H2 OTC PAFAH1B3 PAK1 PCLO PIP4P2 PIR PLA2G10 PPM1E PPP1R7 PRDX3 PRMT1 PSMA4 PTPN6 R3HDML RAB3A RDH12 RSRC2 S100A11 SAT1 SBF1 SDHAF3 SFPQ SLC26A5 SLC8B1 SLCO2A1 SNX5 SOCS3 SRPK2 SRXN1 STAT2 SYT7 TAF5 TAP1 TCEAL3 TLE3 TLNRD1 TMEM171 TNKS2 TTLL1 UAP1 USP33 UTS2R ZNF286A
Column: EMS117977-supplement-Supplementary_Data2.xlsx-6235_preselected_GeneSets-Unnamed_531
Caption: run the final BubbleMap analysis, we used a total of 24 selected gene sets (**Supplementary Data 2**)

Genes (123): ABL2 ACTA1 ADAM9 ADAMTS13 ALG14 AMER1 ATM BHMT BRIP1 C1R CAMKV CCNB1 CCR1 CDK8 CDO1 CEACAM5 CFL2 CHD7 CHRNB2 CLEC4D CLTA CNN2 CNPY4 COMMD1 CPEB1 CPXM1 CTSO CXCL10 DCXR DHX29 DLC1 DYM DZIP3 ELL2 EXOSC5 FAM180B FGF10 FGF7 FLRT3 FXYD1 FYB1 FZD4 GPR107 GPR17 GPX6 GRM8 GSTO2 HKDC1 HLA-E HMCN1 HSPA5 IFNA4 IFT27 IL1B IL22RA2 ISCU JUP KIAA0408 KIF22 KRT18 KRT37 LARP1B LHFPL5 MAFF MRPL30 MRPS18A MSX2 MT1G MYL6B NDUFA6 NDUFV2 NOSIP NOXA1 NPY5R OR2T27 OXA1L PAK6 PAWR PDPN PEMT PHB1 PIAS1 PIP5K1C PLCB1 PRDX2 PTPN1 QPCTL RAD54L RBPJ REEP1 REEP4 S1PR3 SESN3 SFT2D2 SGK1 SLC10A6 SLC18A2 SLC20A1 SLC39A8 SON SRSF5 SSH3 SST STEAP1 SV2A TCHP TEK TGFB1I1 TKFC TLE1 TM6SF1 TOLLIP TSPAN8 UBE2E3 UBE2N UMOD VDR VEGFD VPS33A VSIR XCR1 YKT6 ZFYVE9
Column: EMS117977-supplement-Supplementary_Data2.xlsx-6235_preselected_GeneSets-Unnamed_532
Caption: run the final BubbleMap analysis, we used a total of 24 selected gene sets (**Supplementary Data 2**)

Genes (121): AARD ABHD12 AHSG AKAP5 AKIRIN2 ANO6 ARF3 ARHGEF10 ARMC8 ASPNAT ATPAF1 BARD1 BLK BPIFB1 C18orf54 C1orf198 CACNB3 CAMP CAVIN1 CCL7 CCP110 CD80 CDC5L CHD7 CTSS DDT DHRS4L2 DLC1 EIF3D EIF4A3 EML2 EQTN ERG EXOSC2 FAM174B FGB FGF8 FGFR2 FLCN FOXN1 FXYD7 GADD45B GDE1 GLRX GPR25 H2AC15 HAL HIF1A HMMR IFNA1 IL11 IL15 IL18 ITSN1 JARID2 JUN KAZN KCNC3 KDM2A LCK LEF1 LYRM9 MATCAP2 MBD4 MESP2 MRPL10 NCAN NDC1 NDEL1 NDUFA10 OR2T35 OTUD7B P2RX6 PAF1 PALM2AKAP2 PAMR1 PDCL PDIA5 PDZD2 PIK3R4 PLEKHA1 PLXNB3 POC1B POLR3D POU2AF1 PPBP RAB11A RAB7B RANGAP1 RAPGEF4 RARA RASEF RB1CC1 RDH14 RNASE13 RNF144B RPL38 RPL39L RRAS2 SC5D SH3GL1 SLC25A33 SLC4A5 SLC6A3 SLC9A9 ST7L STAT3 STING1 STX8 TCF4 TFAP2B TFCP2L1 TMEM131L TNFRSF4 TRIM10 TRPS1 TUSC3 UBE2G1 UNG USP30 VAV3
Column: EMS117977-supplement-Supplementary_Data2.xlsx-6235_preselected_GeneSets-Unnamed_533
Caption: run the final BubbleMap analysis, we used a total of 24 selected gene sets (**Supplementary Data 2**)

Genes (122): AARS1 ACTG1 ADAM8 AFG3L2 AP2S1 APOBEC3G ARHGEF15 ATP11C B3GALT2 BABAM2 BCL11B BCL2L2 BDP1 BUB1B C12orf76 CA2 CALM2 CCDC126 CCDC22 CD99L2 CDKN1C CHRM1 CLEC3A COL16A1 CORO1B CPSF2 CPXM2 CTSH CTSV DDX49 DLGAP4 DNAJC15 ELL EPHA5 ERP27 F5 FARSA FCAR FGF10 FGF13 FGF9 FMNL1 FRMD4A FYN GGTA1 GRXCR1 HLA-A HSD3B2 HSF4 IRF2BP1 KCNA5 KCND1 KDELR2 KLHL20 LAMP2 LGR5 LTBP3 MAP1B MAP2 MBNL1 MED12 MED13 MFN1 MICA MLPH MPHOSPH6 MRTO4 MXD4 MYO1B NCBP3 NDFIP1 NEDD9 NEK2 NES NTRK2 OPRM1 OR4A47 OR6S1 OTULIN PAQR5 PARK7 PGRMC1 PHACTR1 PLCXD1 PRMT1 PSME3 PTGER4 PTGES3 RAB13 RAB40C RGCC RHCG RHOA RNF13 RNF19A SEMA4B SERPINH1 SESTD1 SOD1 SPCS3 SPEN SPTLC1 SRF STAT1 STX8 TAC1 TBL1X TMEM127 TMEM140 TMSB10 TNFRSF10B TPD52 TRAF3 TREM2 TRIM62 TSSK6 UBE2D3 UBE2V2 UBFD1 UROS ZIC4 ZNF608
Column: EMS117977-supplement-Supplementary_Data2.xlsx-6235_preselected_GeneSets-Unnamed_534
Caption: run the final BubbleMap analysis, we used a total of 24 selected gene sets (**Supplementary Data 2**)

Genes (119): ABCC2 ABRA ACER2 ACP3 ACTR1A AKR1B10 AKT3 AMOT ARHGEF2 ARHGEF6 ATP1B2 BCKDHB BCL11A C5orf24 C8orf58 CACNG1 CAT CCDC117 CCL16 CCL3L3 CCL4 CCL8 CCR2 CD164L2 CDKN1A CENPI CIRBP COMMD9 COX7B CRH CTSS CTSW DAB2 DAB2IP DDC DHFR DIAPH3 DNAJC22 DOCK1 DQX1 EMC3 EML4 EPS8 FAM50A FGF12 FGFBP1 FMO2 FOLR2 FOXC1 FZD5 GCNT2 GJB4 GNPAT GOLGA6L2 GPR139 GPR17 GRN H3C4 HJURP HLA-A IFIT3 IRAK1 IRF1 ITGB8 ITPRIPL1 KCNE3 LAYN LMTK2 LRRFIP2 LTBP2 LYN MAP4K3 MGAT4B MGST1 MPHOSPH10 MRPS21 MSH2 MSR1 MSRB3 NDUFAF3 NHERF1 NREP NRK OR9G1 PARD3 PATZ1 PCDHA12 PDLIM3 PGAM5 PHLPP2 PJA1 PLEKHA1 PPP4R4 PSMA5 PTPN6 PYCR1 RAB11FIP5 RAET1G RGS16 RNF13 RPL19 RPS17 SAA1 SCD SEMA7A SLC22A17 SLC25A37 SLC29A1 SRF STX4 TLR2 TLR9 TMEM109 TMEM33 TRIM3 TTF2 UBASH3B VSIG4 ZNF827
Column: EMS117977-supplement-Supplementary_Data2.xlsx-6235_preselected_GeneSets-Unnamed_535
Caption: run the final BubbleMap analysis, we used a total of 24 selected gene sets (**Supplementary Data 2**)

Genes (119): ABCA7 AIRE AKT2 AP3D1 APBA3 ARHGEF7 BLCAP BRS3 C11orf87 CACNA1G CARMIL2 CASR CBFA2T3 CBR3 CCDC88A CCL7 CCNA2 CCND1 CD164 CD200 CD28 CD8A CDK5 CIAO1 CMTM6 COL11A2 COPA CORO1A COX8A CPT2 CTSZ CYP11B1 CYP2A13 CYTL1 DEFB103B DLD DNAH1 DNAJA3 DPYSL3 DSG2 EGR2 ENTREP3 ERI2 EXOSC2 FCER1G FGF1 FGFBP2 FGFR3 FIS1 FLT3 FOLR1 FSTL1 GABRB3 GIT1 GPC3 GRWD1 HACD4 HAL HELLS HLA-DPA1 HSPD1 IHH IKBKB IL10RA INCENP KCNG2 LPAR1 MBIP MC1R MFN2 MOK MRPS18B MXD3 MYOC NABP2 NDUFA6 NLRP1 NPTXR NR4A3 NUDT16 PANK3 PAPLN PARD6B PATL1 PDCD1 PLA2G2C PLG PNKD POP5 PRDX3 PRELID1 PTGER4 RAB11A REM1 RIPPLY3 RPS26 RTN4RL1 SERPINB4 SERPING1 SH3PXD2A SLAMF1 SLC9A5 SMAD3 SRR STEAP1 STRN TAS2R31 TBX3 TEX261 THRAP3 TM9SF4 TOM1L2 TOMM70 TPGS2 TRAF4 TRIAP1 UBASH3A YWHAE ZSCAN31
Column: EMS117977-supplement-Supplementary_Data2.xlsx-6235_preselected_GeneSets-Unnamed_536
Caption: run the final BubbleMap analysis, we used a total of 24 selected gene sets (**Supplementary Data 2**)

Genes (120): ABCA3 ADGRG4 ADGRL1 AHNAK2 AKT1 ATP6V1D BAHD1 BBC3 BCS1L BMPR1A BPNT1 BTLA CACTIN CADPS2 CARD9 CC2D1B CCDC88A CHPF CLCN3 CLIP3 COL17A1 COQ6 COX5A DAB2IP DAP3 DPEP1 DTX2 EGLN1 ERAP1 EYA1 FGFBP3 FOXJ2 FSTL1 GABBR1 GGNBP2 GOLPH3L GPR176 H3C8 HIVEP2 HJURP HLA-DMB HLA-DQB2 HOXA5 HTR2A IGSF8 IQCC IRAK4 IRF2 ITGB1BP1 ITGB7 JAK2 JPT1 JUN KCNG3 KCNH8 KPNA3 LENG9 LITAF LPAR3 LRP2 LTF MALSU1 MC2R MGAT4A MGMT MMD MRC1 MRPL22 MRPL34 NDUFB1 NR3C2 NREP NSDHL NUDT12 PARP3 PDCD4 PDGFA PIP4K2B PPARG PPBP PRKCA PRKN PSMD10 PTTG2 PYDC1 RAB11B RAN RBFOX1 RPH3AL RPL26L1 RPS27 RRAGB RSAD2 RUSC1 S100A9 SAA1 SEMA4F SHANK2 SLC38A6 SMURF1 SNTB2 SORD SOX8 SPAG4 SPIB SRPK1 SYTL2 TEAD4 TGFBR2 THSD4 THYN1 TMOD4 TNMD TRA2A TRPM1 TTN TUBA1A UBIAD1 ZNF362 ZSCAN18
Column: EMS117977-supplement-Supplementary_Data2.xlsx-6235_preselected_GeneSets-Unnamed_537
Caption: run the final BubbleMap analysis, we used a total of 24 selected gene sets (**Supplementary Data 2**)

Genes (120): ACSF2 ADA ADAR AGTR2 AHCYL2 ALPP ANOS1 APOBEC1 ARHGAP12 ASXL1 ATG12 ATP6V1E2 AVL9 BCL6 BCO1 C6orf62 CACNA2D1 CADPS2 CALCA CCDC28A CCR7 CEBPB CEP44 CITED4 CKMT1A CSMD3 CTSK CYBB CYP2D6 DDX3Y DKK1 DRD3 EGFR EGLN2 ERF ERMN F11R FAM8A1 FBXO5 FOSB GCNT1 GLIPR2 GNB2 GOSR1 GPN1 GTF2A1 HEPH HIVEP1 HLA-DMA HLA-G HMGA1 HSP90AA1 HSPA9 ITIH3 JPT1 KCNH4 LDHB LENG9 MAPK10 MAPK8IP2 MARCKS MC3R MED1 MFGE8 MINK1 MMP21 MPZL2 MRPL27 MSH3 MTOR MYH9 NDUFB3 NT5C3B OASL OR4C13 OTUD7A PANK2 PDCD10 PDE10A PF4 PFDN1 PIP4P2 PLCD4 PPM1A PRSS27 QRSL1 RAB1B RASL10A RBBP7 REG1B RHOBTB2 RIMS2 RNGTT RPL27 S100A1 SEC11A SERPINB11 SERPINB8 SHARPIN SHMT2 SOBP SOCS2 SYT12 SZRD1 TAF1D TAOK2 THPO TLR7 TMOD3 TSC22D1 TSPAN32 TYMS UBL5 USP15 VAMP2 VEGFD WLS ZC3HAV1 ZNF296 ZSCAN16
Column: EMS117977-supplement-Supplementary_Data2.xlsx-6235_preselected_GeneSets-Unnamed_538
Caption: run the final BubbleMap analysis, we used a total of 24 selected gene sets (**Supplementary Data 2**)

Genes (118): ADK AHCY APEH ARL6 ARPP19 ATP6V1C1 BMP8B BRD8 BROX CACNA1B CAPZA2 CBX3 CCL13 CD34 CD36 CITED2 CRISP3 CYP2A6 DDX18 DEFA6 DGKH DPEP1 DVL3 EGLN3 ELN FGFBP3 FLG FRMD8 G6PD GBP4 GLRA1 GP9 GPR39 GRB2 GRPEL2 HAP1 HBEGF HDAC1 HEPACAM2 HEY1 HHIP HLA-A HSPB2 HTT ICAM5 ICMT IFI6 IL2RG IRGM IRS1 ITPR3 KAZALD1 KBTBD12 KCNH7 KCNK15 KEAP1 KIF2C KRTAP3-1 LEPROT LILRB1 LPCAT4 LSM6 MATR3 MC4R MDC1 MPV17 MRPL14 MRPL27 MRPS26 MSH2 MYH14 MYNN NFKB1 NPY1R NR1H3 OAS2 OTUD7B PAEP PAK5 PDE5A PI4KA PIK3CA PLPP5 PPP4R4 PRKN PSD2 PSMD14 PSME2 PTPRE RABEPK RAD51B RASSF1 RBMX REG1A RGS13 RNF152 SERPINB9 SF3A1 SLC22A23 SLC25A4 SLC30A9 SPARC SRPK2 STAT3 STC2 SYTL4 TAP1 TGIF2 THAP2 TMPO TUBB6 UBE2A UBTF UQCR10 VASP WDR97 ZMYND8 ZNF512B
Column: EMS117977-supplement-Supplementary_Data2.xlsx-6235_preselected_GeneSets-Unnamed_539
Caption: run the final BubbleMap analysis, we used a total of 24 selected gene sets (**Supplementary Data 2**)

Genes (116): ABHD15 ACSM3 ADO AEN ALPK2 AQP2 ARID3A ATP5F1C ATP5MG ATP6V1A ATP6V1B2 BCL2L13 BMF C1QTNF12 C5orf47 CACNA1D CCR5 CDC34 CDH3 CDS2 CENPM CLEC16A CP CRHBP DCDC1 DGKE DHFR DHTKD1 DMPK EIF2AK2 ELANE EPS15 EYA2 FGFR2 FLG2 FOXJ3 GAPDH GCG GCK GLRA2 GPIHBP1 GPR37L1 HHLA2 HMGB1 HMGN4 HNRNPLL HOXD10 HTATSF1 ICAM1 IL1B KCNIP1 KCNIP3 KDM5B KIF1B LCP2 LILRB2 LMCD1 LTK MAPK9 MC5R MDM4 MED26 MEPCE MGME1 MTCH2 MYO5C NEUROD2 NLK NOP56 OR2W1 PAXBP1 PCGF5 PDGFA PGLYRP2 PHB1 PIP4P2 PNLIP PRKACA PYCR1 RAF1 RAG1 RAP1A RHOA RNF217 RPL11 SEC61A1 SERPIND1 SLC16A2 SLC20A1 SLC44A5 SLC4A3 SPAST SPIN4 SRFBP1 SRP9 STUB1 STX5 SYNE1 TAS2R16 TCEANC2 TCF7 THG1L THY1 TMED10 TMEM130 TRPS1 TRPV1 TYR UBB UCP2 UNG WNT1 XCL1 ZNF346 ZNF383 ZNF385A
Column: EMS117977-supplement-Supplementary_Data2.xlsx-6235_preselected_GeneSets-Unnamed_540
Caption: run the final BubbleMap analysis, we used a total of 24 selected gene sets (**Supplementary Data 2**)

Paper: PMC7610367 (part 27 of 42)
